Source: Rummagene, which extracts columns of genes from supplementary tables. Genes are given as human symbols even where the study used another organism, and not in the table's order.

Genes (17): KMT2D, SMO, SETD1B, TBL1XR1, TET2, NRAS, GATA1, EGFR, CREBBP, IKZF1, PIK3CD, MPL, JAK2, BCORL1, NIPBL, CD70, HAX1
Column: BNEO_NEO-2024-000200-mmc1.xlsx-Supplemental_Table_8-Unnamed_2

Genes (10): BECN1, ATG16L1, ATG12, ATG5, RB1CC1, ATG14, ATG13, PIK3R4, ATG101, PIK3C3
Column: BNEO_NEO-2024-000200-mmc2.pdf-0-ULK1

Genes (5): PFDN1, ATXN7L3, ME2, YARS2, TFAM
Column: BNEO_NEO-2024-000200-mmc2.pdf-0-TBL1XADK

Paper: PMC12082129
